Gene lists read by software from the paper's tables and supplementary files (Rummagene). Names were converted to human gene symbols, whatever the organism studied; row order is not kept.

Genes (5): FBXW7 DDIT3 GAPDH TOB1 TPRKB
Column: jir-17-4093.nxml-Table_2-Unnamed_0

Paper: PMC11214571
